Paper: PMC3766266 (part 52 of 105)
Gene lists read by software from the paper's tables and supplementary files (Rummagene). Names were converted to human gene symbols, whatever the organism studied; row order is not kept.

Column: 1476-4598-12-70-S6.xlsx-c2_all_v3_1_symbols_7ARACNE_FAe-Unnamed_109
Genes (939): AAAS, AARS1, ABCC3, ABCG5, ABHD5, ABI2, ABLIM1, ACADVL, ACAT1, ACBD4, ACHE, ACSL1, ACTG1, ACTR1A, ACTR1B, ACTR6, ACYP2, ADAM8, ADCY8, ADD3, ADM, ADO, ADRA1D, ADRB2, AEN, AFDN, AFF1, AFP, AGPAT4, AHCTF1, AK3, AKR1C4, ALDH2, ALDH3A2, ALDOB, ALOX12, ALPL, ANGPTL6, ANKRD13A, ANKRD17, ANKRD22, ANP32A, AOC3, AP1S1, AP3B1, AP3S1, AP5M1, APAF1, APLF, APLP2, APOD, AQP3, ARCN1, ARHGAP19, ARHGAP32, ARHGAP35, ARHGAP5, ARHGDIB, ARHGEF12, ARRDC2, ART1, ASB15, ASIP, ATF3, ATG101, ATM, ATN1, ATP10D, ATP2B1, ATP5PB, ATP5PO, ATP7A, ATRIP, ATRNL1, ATXN1, B2M, BIRC5, BLZF1, BMP6, BNC2, BNIP2, BNIP3, BRIP1, BTG1, C17orf75, C1QB, C1orf50, C8orf33, C8orf76, C9orf85, CA8, CACNA1F, CADPS, CALCOCO1, CALD1, CALML4, CALN1, CAMKK2, CAND1, CAPN3, CASP1, CASP4, CBS, CCDC6, CCDC85A, CCDC85C, CCK, CCL3, CCNA2, CCND3, CCPG1, CD163, CD1D, CDC23, CDC25A, CDC26, CDC27, CDCA7L, CDH1, CDH11, CDH13, CDH19, CDH23, CDHR2, CDK1, CDK13, CDK16, CDK6, CDON, CEACAM1, CELF2, CENPN, CENPT, CETN3, CFHR1, CFI, CHCHD6, CHIC1, CHML, CHST12, CIT, CIZ1, CKAP5, CKMT1A, CLDN10, CLDN12, CLDN9, CLEC4A, CLNS1A, CLTCL1, CLU, CNR1, CNTNAP1, CNTNAP2, COA6, COCH, COL10A1, COL16A1, COL18A1, COL2A1, COL6A1, COMMD10, COPA, COX4I2, COX7A1, CP, CPA3, CPB2, CPNE1, CPT1A, CRABP2, CREM, CRYZ, CSGALNACT1, CSNK1E, CSNK1G1, CSRP1, CSRP2, CTBS, CTIF, CTNNBIP1, CTSC, CTSS, CUL4A, CUL7, CXCL1, CXCL12, CXCL13, CXCL17, CXCL2, CYB561, CYB5A, CYB5R1, CYBRD1, CYFIP2, CYP1B1, CYP26B1, CYP2J2, DBF4, DCAF6, DCBLD2, DCXR, DDAH1, DDC, DDI2, DDIT3, DDIT4, DDIT4L, DDO, DECR1, DENND10, DEPDC1, DGCR2, DKK1, DLG1, DLG5, DMC1, DMP1, DMXL1, DNAJA3, DNAJB5, DNAJC5, DNM2, DNMT3L, DOCK5, DOP1A, DPH2, DPPA4, DSTN, DUSP10, DUSP6, E2F2, E2F6, EBF2, ECHS1, ECM2, ECPAS, ECT2, EFNB3, EIF1AX, EIF2S1, EIF3B, EIF4H, ELAVL1, ELP2, EMC1, EMD, EMID1, EMP1, ENG, ENO2, ENPP1, EOMES, EPHX2, EPN2, EPOR, ERAL1, ERBB4, ERRFI1, ETS1, ETV5, EXOC5, EZH2, F11R, F2RL1, F3, FABP4, FAIM2, FAM222B, FAM234A, FAM53B, FANCI, FAP, FBXL7, FBXO41, FCGR1A, FEV, FGD6, FGF10, FGF18, FGF19, FGF2, FGF5, FGFR1, FHL2, FICD, FKBP1A, FKBP9, FN1, FNIP2, FOLR1, FOLR2, FOXB2, FOXC1, FOXD3, FRS2, FUCA1, FUT8, FXYD5, G6PC2, GAB2, GABRA3, GABRB1, GAD1, GALNT3, GAPDH, GAREM1, GATA3, GATA6, GBP2, GCH1, GCLM, GDF15, GDNF, GFOD1, GHRHR, GHRL, GINM1, GIPC1, GJC1, GLRX, GNAL, GNG12, GNG2, GNL3, GNMT, GNPDA1, GPC1, GPC4, GPR35, GPRC5A, GPSM2, GRHPR, GRIK4, GRK6, GSPT2, GSTM4, GSTO1, GTF2B, GTF3C2, GTSE1, GUCY1A1, H1-1, H2AB1, H2AC6, H2BC12, H3C12, H4C12, H4C13, H6PD, HAGH, HARS2, HAT1, HBEGF, HBS1L, HCK, HDAC1, HDAC11, HEATR5B, HECA, HES6, HIBADH, HILPDA, HINT3, HIVEP3, HLA-E, HLX, HMGA1, HMGCR, HMMR, HMOX1, HNRNPC, HOMER1, HOMER3, HOXC8, HPGD, HPS5, HS3ST3B1, HSP90AA1, HSPA12A, HSPD1, HSPE1, HTR4, HTRA3, ID2, IFIT1, IFITM2, IFNG, IFNGR1, IGF2, IGF2BP2, IGFBP4, IGFL1, IGFLR1, IL15RA, IL17F, IL1A, IL1RN, IL3RA, IL4R, IL7, IL7R, IMPA2, INSIG1, INSR, IQSEC2, IRAK3, IRF2, IRF3, ITGAL, ITGAX, ITPRID2, ITPRIPL2, IVNS1ABP, JAG1, JCHAIN, JMJD4, JPH1, JPH2, KCNK15, KCNMA1, KCNT2, KDELR2, KDM3A, KDM5B, KHDC3L, KIAA0825, KIF11, KIFAP3, KIT, KLF10, KLF12, KLF4, KLF6, KLHL23, KMT5A, KREMEN1, KRI1, KRT13, KRT15, KRT18, KRT19, KYNU, LAGE3, LAMB1, LAMP1, LAMP2, LAPTM5, LBH, LCAT, LDHB, LDOC1, LEF1, LELP1, LEPROT, LETM1, LGALS1, LGALS9, LGALSL, LGMN, LIF, LILRA1, LIMK2, LITAF, LLPH, LMAN1, LMNB1, LPCAT3, LPIN1, LPL, LRBA, LUZP1, LY96, MAGEA4, MALL, MAMDC2, MAP1LC3A, MAP3K8, MAP4K4, MAPK1, MAPK12, MAPK3, MAPK8IP3, MAPKAP1, MAPRE2, MAPT, MARCKSL1, MARK3, MASP1, MAT2B, MBTPS1, MCM4, MCM8, MDFIC, MDH2, MED20, METAP1, METAP2, METTL2A, MGAT3, MGP, MINK1, MKI67, MLANA, MLLT6, MLNR, MLX, MMP1, MMP19, MORF4L1, MOXD1, MPHOSPH6, MPP1, MPZ, MROH1, MRPS21, MS4A10, MSH2, MSH6, MSL2, MSN, MT1B, MT1H, MTARC2, MTCL1, MTF2, MTHFR, MTIF2, MTPN, MVD, MYC, MYH14, NAALADL1, NABP1, NBEA, NCAPG, NCOA4, NCOA6, NDUFB5, NEK2, NEMF, NEUROG1, NFIA, NFIB, NHEJ1, NKTR, NLE1, NLRP4, NMD3, NOTCH3, NOX4, NPDC1, NPM1, NPY1R, NR1D1, NR1D2, NR2C2, NRG1, NRP1, NSG1, NUP107, NUP37, NUP88, NUSAP1, OCIAD1, ODF2, ODR4, OGN, OLFML3, OR10Z1, OR2F1, OR2L2, OR6V1, OTUB2, P2RX4, P2RY1, PAICS, PAK6, PAQR5, PARP1, PARP9, PARVB, PAWR, PAX8, PAXBP1, PCGF1, PCID2, PCK1, PCLAF, PDE1A, PDE4D, PDE4DIP, PDE7A, PDGFRA, PDIA4, PDS5B, PDZD8, PEX5, PF4, PHF7, PIGX, PIK3CA, PIK3CD, PITRM1, PKDCC, PLA2G4A, PLA2G5, PLAUR, PLEKHA6, PLEKHA8, PLK4, PLP1, PMAIP1, PNMT, PODXL, POLR1B, POLR3G, POLR3K, POR, POSTN, POU2F3, PPA1, PPARG, PPDPF, PPP1R14A, PPP1R3D, PPP2CB, PPP2R5E, PRKAB1, PRKAB2, PRMT1, PROKR2, PRPF4, PRRC1, PRRC2A, PSD4, PSMA2, PSMB10, PSMB6, PSMC3, PSMC4, PSMD11, PSMD5, PSMF1, PSORS1C1, PSPH, PTGFR, PTGIR, PTMS, PTPN21, PTPN3, PTPRCAP, PTPRE, PTPRO, PUM2, PURB, QPCT, QPRT, RAB20, RAB4B, RABL6, RAC2, RAD54L, RAMP2, RAP1GAP2, RARRES1, RARRES2, RASGEF1A, RASIP1, RAX, RB1, RBFOX1, RBL1, RBM12, RBM5, RBM8A, RBMX, RBP1, RBX1, RCAN1, RCSD1, RECK, RECQL, REEP4, RELN, RER1, REX1BD, RGS2, RGS21, RGS4, RHAG, RHBDL1, RHOB, RHOBTB1, RHOBTB2, RHOBTB3, RIGI, RIT1, RLF, RMC1, RNF138, RNF181, RNF19B, ROBO1, RPA2, RPL22, RPL32, RPL35, RPL36, RPS10, RPS16, RPS27, RPS27A, RPS3, RPS6, RPS6KA3, RPS8, RRAS, RRS1, RSAD2, RSRC1, RSRP1, RUMY4, RUSC2, S100A6, S100A7, S1PR4, SAFB2, SANBR, SAP30, SAR1B, SART3, SC5D, SCARA3, SCARB2, SCG5, SCMH1, SCNN1A, SCUBE2, SDC1, SDF2L1, SDHB, SELENOP, SEMA4D, SERPINB3, SERPINE1, SERPINH1, SERPINI1, SET, SFI1, SFMBT2, SGK1, SGO2, SGPL1, SGPP2, SH2D3C, SH3BP2, SH3GL3, SKP1, SKP2, SLC16A6, SLC19A1, SLC22A23, SLC25A11, SLC25A19, SLC25A3, SLC30A10, SLC31A2, SLC33A2, SLC35D1, SLC38A2, SLC39A4, SLC39A7, SLC39A8, SLC4A11, SLC6A8, SLC7A3, SLIT1, SLMAP, SMARCB1, SMC1A, SMC2, SMOC1, SMURF1, SNAPC1, SNRNP40, SNRPB2, SNRPD2, SNRPG, SNX1, SNX27, SNX3, SNX6, SNX7, SON, SOX14, SOX18, SOX4, SPAG17, SPARC, SPATS2, SPATS2L, SPDYA, SPECC1, SPINT1, SPRY2, SQLE, SRPRA, SRR, SRSF3, SRSF4, SSBP2, SSH3, ST8SIA4, STAT3, STAT5A, STAT6, STAU1, STXBP6, SULF1, SULT1A1, SUSD4, SV2B, SYNCRIP, SYNE2, SYNPO2, SYT10, SYTL3, TAP1, TBC1D16, TBC1D2, TBL1X, TCF20, TCF7, TDO2, TERF2IP, TES, TFAP2A, TFEC, TFPI, TGFB2, TGFBR1, TGOLN2, THSD7A, TIFAB, TIGD5, TIPARP, TJP3, TK1, TK2, TLE2, TLK1, TLR10, TMCC2, TMEM167A, TMEM184B, TMEM255A, TMEM50B, TMEM59, TMF1, TMPO, TNFAIP3, TNFRSF19, TNFRSF8, TNIP1, TNNC2, TNNT3, TOB1, TOP2A, TOX, TP53INP1, TP53INP2, TPBG, TPI1, TPMT, TPST1, TPST2, TRAPPC10, TREM1, TREX1, TRIM23, TRIM38, TSC22D3, TSHR, TSLIG1, TSR1, TTK, TUBA4A, TUBB, TUBB2A, TUBG1, TXNRD3, UBAC1, UBC, UBE2C, UBE2K, UBE2M, UBE2V2, UCP2, UFD1, UMOD, UPF2, USO1, USP1, USP18, USP25, VASH1, VBP1, VCL, VEGFA, VIL1, VLDLR, VMP1, VPS37B, VPS4A, WDR75, WDSUB1, WIPF1, WIPF2, WIPI1, WNT9A, XK, XPO7, YWHAG, YWHAH, ZBTB21, ZBTB38, ZCCHC14, ZG16, ZIC2, ZMYM2, ZNF331, ZNF565, ZNF568, ZNF606, ZNF615, ZNF804A, ZNF814, ZWINT

Column: 1476-4598-12-70-S6.xlsx-c2_all_v3_1_symbols_7ARACNE_FAe-Unnamed_110
Genes (902): AATF, ABCA1, ABCB1, ABI2, ABLIM3, ABRACL, ACAN, ACAP1, ACP5, ACTA1, ACTL6B, ACYP2, ADA, ADAM10, ADCY4, ADNP, ADRA1B, AFF4, AFM, AGAP1, AGPAT3, AGRN, AHCYL2, AHI1, AHNAK, AKAP1, AKR7A3, ALDH1A1, ALDH2, ALKAL1, AMD1, AMN, ANAPC15, ANGPT2, ANKRD42, ANKRD53, ANXA5, ANXA9, AP2S1, APIP, APOE, APOM, APPL2, APTX, AQP3, AQP8, ARC, ARF6, ARFGEF3, ARHGAP29, ARL3, ASB12, ASNS, ATF2, ATF3, ATF4, ATP13A3, ATP1B3, ATP2A2, ATP7A, ATP8A2, ATR, ATXN1, AUH, AURKA, AVPI1, B4GALT1, B4GALT5, B4GALT7, BAIAP2L1, BBC3, BBS10, BCAM, BCL11B, BEX1, BEX3, BGN, BHLHE41, BMF, BMP4, BNIP2, BPGM, CA12, CACNA1E, CACNA1G, CACNA1S, CALM1, CALR, CAPZA2, CATSPER2, CATSPERB, CAVIN1, CAVIN2, CCL16, CCND2, CCNE1, CCT4, CD200, CD300LG, CD33, CD48, CD55, CD58, CD70, CD80, CD83, CDC25B, CDC42, CDC6, CDH8, CDK1, CDK19, CDK4, CDKN2A, CEBPB, CENPF, CENPV, CEP68, CHCHD3, CHEK1, CHMP7, CHPT1, CHRNA4, CHRNA5, CISH, CITED1, CKS2, CLCA4, CLCN7, CLDN10, CLDN8, CLEC12B, CLEC3B, CLIC1, CLOCK, CLYBL, CMC4, CMPK2, CNR2, COL2A1, COL3A1, COL4A1, COLEC12, COMMD7, COPS8, COX7A2, COX7C, COXFA4L2, COXFA4L3, CP, CPA2, CPEB2, CRABP2, CRACR2B, CRAMP1, CREB3L1, CRISP3, CRYL1, CSGALNACT1, CSPP1, CSTA, CUL1, CXCL10, CXCR1, CYB561, CYFIP2, CYP51A1, DBF4, DDR1, DDX23, DEGS2, DENND10, DHX40, DHX9, DLG4, DNA2, DNAJC16, DNAJC30, DOK1, DPF3, DSC3, DSG2, DTX4, DUSP1, DYNC1LI2, DYRK2, E2F5, E2F8, ECE1, EDEM1, EEA1, EIF1B, EIF2AK2, EIF4EBP1, EIF5A, ELAPOR1, ELF5, ELK3, ELL, ELOC, EMC4, ENO2, EPHA8, EPHX3, EPRS1, ERBB2, ESM1, ESR1, ESRRG, ETAA1, ETFB, EXOSC6, F11R, F12, F13A1, F2R, F9, FAHD2A, FAM124A, FAM131A, FAM20A, FAM43A, FAM86B1, FARP1, FBLIM1, FBXO2, FBXO25, FBXO41, FBXO9, FCER1A, FCER2, FCHO2, FGD2, FGF17, FGF2, FGF22, FKBP11, FKBP2, FKBP3, FKTN, FLNA, FMO1, FOLR1, FOS, FOXF2, FOXM1, FOXR2, FPR3, FXYD3, FXYD5, FZD1, G6PC2, GAB1, GABARAP, GABRA4, GADD45B, GALC, GALNT1, GALNT10, GAS2L2, GATA4, GBA1, GBP1, GCDH, GCSH, GDNF, GEM, GEMIN6, GFRA1, GFRA2, GGT6, GHRHR, GHSR, GINS2, GIT2, GJB6, GLB1, GLIPR2, GLRX, GM2A, GNA13, GNAI1, GNB1L, GNB4, GNG7, GNS, GOT1, GPD1L, GPD2, GPR39, GPRC5B, GRAMD1C, GRAMD4, GRB10, GRB2, GRIK5, GRPEL1, GSTA4, GTF2B, GTSE1, H1-0, H2AZ1, H3-3B, H3-5, H4C11, H4C14, H4C8, HAAO, HAVCR2, HDAC3, HDAC9, HEG1, HESX1, HEXIM2, HIBADH, HIPK1, HIVEP1, HLA-DOB, HMGB2, HMGB3, HMGN3, HNRNPD, HNRNPH2, HOOK1, HOXA10, HOXA7, HOXB9, HOXD13, HOXD8, HPDL, HPGD, HRAS, HS3ST3A1, HSD17B11, HSD17B3, HSD17B4, HSP90B1, HSPA1L, HSPA2, HSPA8, HSPB8, HSPE1, HTR5A, HUS1, HYAL1, IDI1, IDO1, IDUA, IER3, IFI16, IFI27, IFITM1, IFNGR1, IFNGR2, IGF1, IGFBP7, IL13, IL17RB, IL1B, IL1R1, IL1RAP, IL36G, IL5, ILF3, IMMP2L, IMMT, INHBC, INPP4B, INPPL1, INSYN1, IQSEC2, IRAK1, IRF5, IRF6, IRF7, IRS2, ITGA3, ITGA5, ITGAM, ITGB4, ITGB7, ITPA, ITPRID2, JCHAIN, JMY, JUN, KANK2, KCNA5, KCNE4, KCNMA1, KCNN4, KCTD15, KCTD4, KDR, KHSRP, KIAA0319L, KIF11, KIF14, KIF22, KITLG, KLF1, KLF10, KLF7, KLF9, KLHDC2, KLHL2, KLHL22, KLRC2, KPNB1, KRT14, KRT6A, LAMA5, LBH, LCP1, LFNG, LGALSL, LHCGR, LIMA1, LIMK1, LMNA, LNPK, LOXL2, LRIG1, LTB, LZTR1, MACROD2, MAD2L2, MAGEH1, MAGOHB, MAN2B1, MAN2C1, MAOA, MAP1A, MAP3K11, MAP4K1, MAPK1, MAPK7, MAPK9, MAPRE2, MARCHF5, MARVELD3, MB21D2, MBD4, MBLAC2, MBOAT1, MCCC2, MCM4, MCM6, MCM8, ME1, ME3, MED28, MEP1B, MGAT5, MICAL3, MICB, MIX23, MKNK2, MLIP, MND1, MOBP, MPHOSPH6, MPL, MPZ, MRPL16, MSI2, MSL3, MT-ND1, MT-ND3, MT1A, MTAP, MTOR, MUC1, MUC5AC, MYB, MYBL2, MYBPH, MYC, MYD88, MYH11, MYL6, MYL9, MYO1G, MYO6, MZT2B, NAGLU, NANOG, NASP, NBPF10, NCAPG2, NCF1, NCOR1, NDC80, NDE1, NDRG4, NDUFA1, NDUFA5, NDUFV1, NECAB1, NECAB2, NECTIN2, NEDD8, NEK2, NEK4, NFAT5, NFKBIB, NFU1, NHERF2, NIPBL, NIPSNAP1, NLN, NMB, NMS, NOCT, NOL11, NOP2, NOS2, NPC2, NPM1, NPY2R, NR3C1, NRXN2, NT5DC2, NTF4, NUDCD1, NUDT9, NUMA1, NUP133, NUP43, NUP85, NUPR1, NXF1, NXPH2, OAF, OAS1, OAS2, OR2B6, OR6K6, OR6Q1, ORC5, OSGIN2, OSR1, P2RY2, PADI2, PAK1, PAM16, PAPSS2, PAQR7, PARVA, PAWR, PBX1, PCCA, PCDH19, PCSK9, PCYT2, PDCD6IP, PDE3B, PDE6H, PDGFB, PDGFRA, PDGFRB, PDIA5, PDLIM1, PDP1, PENK, PER2, PET100, PEX1, PFAS, PFDN4, PFN1, PGD, PGM3, PHF1, PHF10, PHGDH, PICALM, PICK1, PID1, PIGM, PIK3C2B, PIK3CA, PIK3CB, PINX1, PKHD1, PLA2G10, PLAC8, PLAUR, PLCB3, PLD1, PLEKHA7, PLSCR1, PLXNC1, POC1B, PODXL, POLD1, POLR2J2, POLR3GL, POMGNT1, POMZP3, PPA2, PPDPF, PPP1CA, PPP2CA, PPP2R3A, PPP3CB, PPP4R3B, PPP6C, PRIM2, PRKAR1A, PRKRA, PRMT3, PRUNE2, PSAP, PSD3, PSIP1, PSMA1, PSMA3, PSMB4, PSMC1, PSMC4, PSMD14, PSMD7, PSME3, PSRC1, PTBP1, PTGER2, PTGIS, PTH1R, PTOV1, PTPRD, PTPRG, PTPRJ, PTPRN, PXDN, PYGB, RAB2A, RAB5A, RAB7A, RAB9A, RAC1, RAD50, RAF1, RANBP1, RAPH1, RBFOX2, RBM38, RCAN1, RCBTB2, RECQL, REEP1, REEP5, REL, RERE, RFC2, RFTN1, RFX4, RGS16, RGS6, RHBDD3, RHBDF2, RHO, RHOBTB1, RIPK2, RLIG1, RMI1, RND3, RNF151, RNPEP, ROS1, RPP25L, RPS11, RPS17, RPS27A, RPS6KA1, RPS9, RPUSD2, RRM1, RRM2, RRM2B, RSRC2, RTF2, RUNX1T1, RUSC2, RUVBL1, RYR2, S100A13, SACK1B, SACK1F, SAMHD1, SAP30BP, SAT1, SAT2, SATB1, SAXO6, SCNN1A, SCPEP1, SDCBP, SDHC, SDHD, SEC22B, SEC23IP, SENP2, SEPTIN8, SERPINB1, SERPINE1, SERPINH1, SETD7, SFRP4, SFXN1, SFXN3, SGK1, SH3RF1, SHOX2, SIN3A, SIPA1L1, SIRPA, SKIC8, SKIL, SKP1, SKP2, SLAMF8, SLAMF9, SLC14A2, SLC16A1, SLC16A5, SLC17A3, SLC19A1, SLC1A2, SLC1A4, SLC20A1, SLC25A12, SLC2A12, SLC2A3, SLC32A1, SLC35B2, SLC3A2, SLC41A2, SLC43A1, SLC46A3, SLC48A1, SLC4A4, SLC5A3, SLC5A5, SLC66A3, SLIT1, SLIT2, SMAD3, SMAD4, SMARCC1, SMC4, SMO, SMOC2, SMOX, SMTN, SNAPC2, SNAPC3, SNRPA1, SNRPC, SNRPD3, SNX24, SOS1, SOX9, SP100, SPARC, SPATS2, SPDEF, SPG7, SPOCK2, SPRR2G, SRGAP3, SRSF10, SRSF5, SRSF7, SSR1, SSR4, ST13, ST18, STARD7, STC2, STK17A, STK17B, STK24, STOM, STX8, SULF2, SVEP1, SYNC, SYTL1, TACSTD2, TAF10, TAF4, TAF4B, TASP1, TBC1D10C, TCEA1, TCEAL1, TCEAL3, TCF25, TCF7L1, TCP1, TELO2, TERT, TEX2, TGFB1, TGFBI, TGFBR2, TGFBR3, TGM2, THRB, TIMP2, TIMP3, TJP3, TK1, TKT, TLE3, TLR2, TM4SF1, TMEM163, TMEM220, TMEM38B, TMEM51, TMEM74B, TMEM8B, TMEM97, TMX1, TNFRSF17, TNFRSF25, TNFSF11, TNNT1, TNS3, TOX4, TP53, TP53INP1, TP53INP2, TP73, TPD52, TPI1, TPM1, TPRKB, TRADD, TRAM2, TRD, TRH, TRIB3, TRIM2, TSLIG3B, TSPAN33, TTC1, TTC7B, TUBB2B, TWIST1, TXNIP, TXNRD2, TYROBP, UBB, UBE2D2, UBL4A, UNG, UPK3B, UPP1, USB1, USP15, UTP25, VASH1, VASN, VCAM1, VCAN, VCL, VCX2, VOPP1, VRK1, VWA5A, WAC, WDR3, WDR41, WDR74, WNK4, XBP1, XIRP1, XRCC5, YEATS4, YIPF3, YPEL5, YWHAB, ZBTB16, ZBTB43, ZC3HAV1, ZFAND6, ZFP36, ZFP36L1, ZFYVE27, ZIC1, ZMAT2, ZNF148, ZNF260, ZNF493, ZNF506, ZNF583, ZNF787, ZNF83, ZWINT

Column: 1476-4598-12-70-S6.xlsx-c2_all_v3_1_symbols_7ARACNE_FAe-Unnamed_111
Genes (913): ABCA7, ABCB6, ABCG1, ABHD3, ABLIM1, ACAA2, ACADSB, ACKR3, ACSS1, ACTN1, ACTN4, ACTR1B, ADAM18, ADAMTS1, ADAMTS12, ADAMTS4, ADARB1, ADCY3, ADGRF4, ADGRG1, ADPGK, ADRA1A, ADRA2A, AFF3, AGPAT4, AGR2, AKAP1, AKAP6, AKR1B1, ALAS2, ALDH3A2, ALDH3B1, ALOX5AP, ANGPTL4, ANK3, ANLN, ANO3, ANP32A, ANXA9, APBB2, APOB, APOE, APOO, ARFRP1, ARHGAP28, ARHGAP36, ARHGAP44, ARHGAP5, ARHGDIA, ARHGEF10, ARID3B, ARID5B, ARL4A, ARPC1A, ASB13, ASNS, ASPH, ASPN, ATP1A3, ATP2A3, ATP2C1, ATP5F1A, ATP5F1B, AURKA, AURKB, B2M, B3GNT5, BBOX1, BCO2, BDNF, BECN1, BGN, BHLHE40, BID, BIRC2, BIRC5, BLVRB, BRCA2, BRD8, BRINP3, BSPRY, BTK, BUB1, C6, CABP1, CALM2, CALML5, CAMK2N1, CAMK4, CAND2, CANX, CAPN8, CASC3, CASP1, CBX7, CC2D1B, CCDC163, CCL2, CCN2, CCNA2, CCNF, CCNH, CCT2, CCT3, CD163L1, CD44, CD47, CD68, CD93, CD96, CDC20, CDC20B, CDC23, CDC25B, CDC42, CDC45, CDK1, CDK2, CDK4, CDK5R1, CDK6, CDY1B, CEACAM1, CEBPD, CEBPG, CELSR1, CENPE, CEP15, CEP55, CFB, CFL2, CFTR, CGRRF1, CHAF1A, CHD5, CHST3, CHURC1, CIB1, CISH, CITED2, CKAP2, CLDN6, CLEC6A, CLN5, CLNS1A, CLPTM1, CLU, CMC1, CNN1, CNTN1, CNTRL, COL2A1, COL4A1, COL4A4, COL4A6, COL9A3, COLEC10, COP1, COPS4, COX4I2, COX6C, COX7B2, CPEB4, CPLX1, CREBL2, CROT, CRYAA, CSNK2A2, CSPG4, CSTF1, CTBS, CTNNA3, CX3CL1, CXCL10, CXCL2, CXCR4, CYP2C18, CYP2C9, CYP2F1, CYP8B1, DACT1, DAPK3, DCTPP1, DDI2, DDX23, DDX56, DERL3, DHFR, DHRS2, DHX38, DICER1, DLGAP5, DLL1, DNLZ, DNTT, DOCK7, DOCK8, DPAGT1, DPCD, DPF3, DPY30, DRAP1, DSG2, DTNBP1, DVL1, DVL3, E2F6, EBP, ECH1, EEA1, EEF1A1, EFHD1, EGFL6, EGFR, EHBP1L1, EHD2, EIF4A1, ELAPOR2, ELOVL6, EMC1, ENO1, ENPP4, EPAS1, EPHA4, EPHB6, ERAP1, ERF, ERP44, ESPL1, ETS1, EXOC7, EXOSC2, EXOSC4, EXOSC8, EXOSC9, EXTL3, EZH2, FAM3C, FANCI, FAT1, FBXL20, FBXL5, FBXW7, FCGR2B, FCN1, FDFT1, FEM1A, FFAR1, FGF11, FGF3, FGFR1, FGFR4, FHL2, FHOD3, FNDC3A, FNTA, FOSL1, FOXA2, FOXB1, FOXJ3, FURIN, FUT8, FZD7, G3BP2, GABRA5, GALNT2, GAPT, GART, GAS1, GATA6, GCLC, GEMIN4, GFPT1, GFRA2, GINS1, GIP, GIPR, GJA1, GJA4, GJB6, GLA, GLIPR1, GMEB1, GNAL, GNAO1, GNAQ, GNG11, GNRHR, GPATCH8, GPER1, GPHA2, GPNMB, GPR162, GPR45, GPRC5A, GPX3, GPX7, GRAP2, GRB10, GRHPR, GRIN1, GRINA, GSDMB, GSN, GSTM3, GTF2F1, GTF3C3, GTPBP10, GUCY1B1, GUSB, GZMK, H2AC20, H2AZ2, H2BC12, H2BC21, H3C15, H4C3, HABP4, HACD1, HAUS3, HCCS, HDAC6, HDAC8, HEATR1, HERC6, HESX1, HIP1R, HLA-C, HLA-DPA1, HMGN2, HNMT, HOXA1, HOXA4, HOXA6, HP1BP3, HPRT1, HS3ST2, HSPA13, HSPA1B, HSPA2, HSPA6, HTR6, HTRA3, HYAL1, HYOU1, ICA1, ID1, ID4, IDH3B, IER3, IER5, IFFO1, IFI30, IFI35, IGF1R, IGF2BP3, IGF2R, IGFBP5, IGL, IKBKB, IKBKG, IL12A, IL13RA1, IL15, IL5RA, ILF2, ILF3, INCENP, INHBB, INHBC, INMT, INS, IRF7, IRS2, ISG20, ITGAD, ITGB1BP1, ITGB5, ITGB7, ITPRIPL2, JAG1, JAK2, JMJD1C, JPT1, JUN, KAT6A, KCNE1, KCNE5, KCNJ5, KCNMB4, KCNN4, KCNQ3, KCNU1, KCTD12, KCTD20, KIF1B, KIF3C, KIRREL1, KL, KLC1, KLF4, KLHL23, KLHL24, KMO, KNTC1, KPNA2, KPNA3, KRT10, KRT222, KRT8, KYAT3, LAPTM4B, LAPTM5, LARGE1, LARS2, LCP1, LDLR, LDLRAD4, LGALS3BP, LIMK2, LIPE, LMTK2, LOC728392, LOXL1, LPAR3, LRIG2, LRIG3, LRRC32, LSM14B, LTBP3, LUC7L, LXN, LY75, LY86, MAD2L1, MAGI1, MAOA, MAP4K1, MAPK14, MAPK8, MARCHF2, MATN2, MBLAC2, MBP, MCF2, MCM3, MCM7, MCTS1, MDH1, MDM2, MECP2, MED26, MELTF, MESD, METTL6, MFF, MICAL1, MICAL2, MICU1, MIOS, MKRN3, MLXIP, MME, MMP2, MN1, MND1, MNS1, MOB3A, MORF4L2, MOSPD1, MOV10, MPEG1, MPZL1, MRE11, MRGPRF, MRPL21, MRPS18A, MS4A6A, MSANTD2, MSLN, MSRB3, MT1X, MTF1, MTHFD1, MUC1, MVP, MXI1, MYB, MYBL1, MYBL2, MYL12A, MYO10, MYOM3, MYT1, NBAS, NBL1, NCAPG, NDE1, NDUFAF1, NDUFB11, NDUFB6, NDUFS3, NEDD4L, NEFL, NEIL3, NFATC2, NFIB, NFIL3, NGFR, NIBAN3, NIPAL3, NKAIN1, NMB, NMBR, NME1, NNAT, NOLC1, NOP16, NOTCH1, NOTCH2, NPM1, NPM3, NPTN, NPY5R, NR4A2, NRCAM, NSG1, NSMCE2, NSUN5, NT5M, NTM, NUBPL, NUCB1, NUFIP1, NUMBL, NUP153, NUP210, NUP214, NUP35, NUP88, OAS2, OGT, OPRL1, OR1J4, OR6N1, OR9A4, OR9I1, ORC1, ORC5, ORMDL3, OSBPL6, OSTF1, OTUD4, P2RY6, P3H2, PAG1, PAK3, PAPOLB, PAPSS1, PBX2, PCCB, PCDHGB2, PCLAF, PCMT1, PCNA, PCSK6, PCYT1A, PDCD1, PDCD2, PDCD4, PDCD6IP, PDLIM3, PDP1, PDS5B, PER3, PF4, PFKFB2, PGK1, PGM1, PHF11, PHLDA1, PHTF1, PIAS1, PIGV, PIK3CA, PIK3R1, PITRM1, PLAUR, PLBD1, PLCB1, PLCH1, PLD1, PLD2, PLEK, PLEK2, PLEKHS1, PLOD1, PLPBP, PLPP3, PLXND1, PMAIP1, PMM2, PMP22, PNKD, PNMA1, POPDC3, PPARD, PPBP, PPIF, PPL, PPM1H, PPP1R15A, PPP1R3C, PPP2R1A, PPP2R5D, PPP4R3A, PRELP, PRKAR2A, PROM1, PRRG2, PRRX2, PSAT1, PSMA2, PSMA3, PSMA4, PSMB3, PSMB4, PSMB7, PSMC2, PSMC5, PSMD6, PSMD8, PTCH1, PTEN, PTGIR, PTGS1, PTMA, PTPRC, PTPRO, PYGB, QKI, RAB27B, RABGAP1L, RAC1, RALY, RAMP1, RASAL1, RASGRF1, RASSF5, RBFOX2, RBP1, RBPMS, RCN2, REC8, RETN, RFC4, RGS6, RHOB, RHOH, RHOT2, RHPN2, RIN2, RMC1, RNASE6, RND3, RNF128, RNF149, RNPEP, RPL15, RPL21, RPL23, RPL30, RPL35, RPL35A, RPL7A, RPS10, RPS12, RPS27, RPS28, RPS6KA2, RSPO3, RTKN, RUSC1, RYR3, S100A10, SACK1B, SALL2, SAP18, SAR1B, SARDH, SAT1, SAV1, SCAND1, SCN3B, SCNN1B, SCP2, SDC4, SDHC, SDHD, SDR16C5, SEC13, SEC16B, SEC61G, SEC62, SEH1L, SELPLG, SEMA3C, SERBP1, SERGEF, SERPINA1, SERPINB4, SERPINC1, SERPINI1, SERTAD4, SESN2, SGPL1, SH3GL3, SH3KBP1, SKA2, SLAIN1, SLC1A4, SLC20A1, SLC22A11, SLC25A20, SLC25A22, SLC25A30, SLC25A5, SLC27A1, SLC2A1, SLC31A2, SLC39A14, SLC39A4, SLC39A7, SLC43A1, SLC4A3, SLC66A2, SLC6A6, SLK, SLMAP, SMAD3, SMAD7, SMARCA1, SMARCB1, SMC1A, SMC2, SMC4, SMC5, SMC6, SMTN, SNAP91, SNAPC3, SNCA, SNRPA1, SNRPD1, SNRPD3, SNRPE, SNX17, SOCS2, SOCS7, SOD2, SORCS2, SOWAHB, SOX4, SPACA9, SPINT2, SPOPL, SPR, SPRR3, SPRY1, SPRY2, SRI, SRPK2, SRPRA, SRPRB, SRSF2, SRSF6, SSBP2, SSH3, SSX2IP, STAG2, STAT4, STIMATE, STK17A, STUM, STX1A, SUGP1, SULT1A1, SUMF2, SUMO2, SUSD5, SUV39H1, SVEP1, SVIP, SYS1, TAC3, TACSTD2, TAF2, TAF4B, TAGLN, TAPT1, TBC1D15, TBC1D31, TBKBP1, TCEA2, TCF20, TCF4, TEFM, TFE3, THBS1, THOP1, TIAM1, TIMM8A, TK1, TLR9, TMCC3, TMED10, TMEM116, TMEM140, TMEM150C, TMEM184B, TMEM186, TMEM248, TMEM45A, TMEM97, TMLHE, TMOD3, TNF, TNFAIP3, TNFRSF10A, TNFRSF10D, TNFRSF19, TNFRSF1B, TNFRSF21, TNFRSF25, TNIK, TNRC18, TNS2, TOP2B, TP53I3, TP73, TPD52L1, TRAF2, TRAF3IP2, TRAPPC1, TRAPPC2L, TRHR, TRIAP1, TRIM23, TRIM37, TRIOBP, TRIP13, TRPC1, TRPM6, TSPYL4, TUBA4A, TUBB4B, TUBG1, TUFT1, TXNIP, UBE2E1, UBIAD1, UBXN8, UGCG, UGP2, USP34, USP9X, VAPB, VARS1, VDAC1, VDR, VIP, VIRMA, VMA21, VPS13A, VPS37A, VTI1B, VWA5A, VWA8, WARS1, WASF1, WDHD1, WDR74, WFS1, WNT10A, WT1, XRN2, XYLT1, YAF2, YBX1, YBX3, YTHDF3, ZBTB14, ZBTB18, ZBTB35, ZC3HAV1L, ZCCHC14, ZFHX2, ZFP36, ZFP36L2, ZHX2, ZMYM2, ZNF154, ZNF182, ZNF22, ZNF260, ZNF280D, ZNF311, ZNF516, ZNF581, ZNF605, ZNF619, ZNF84, ZNRF2

Column: 1476-4598-12-70-S6.xlsx-c2_all_v3_1_symbols_7ARACNE_FAe-Unnamed_112
Genes (902): ABCB1, ABCF2, ABCG2, ABHD14A, ABI3BP, ABL2, ABTB3, ACADM, ACD, ACKR1, ACP1, ACSL3, ACTL7B, ACTN1, ACYP2, ADCY3, ADCY7, ADCY9, ADGRB2, ADGRF5, ADI1, ADIG, ADIRF, ADM, ADPRS, AFM, AHCY, AIF1, AKAP1, AKR1B1, AKR1C2, AKT1, AKT2, ALDH3A1, ALDH3B2, ALDOA, ALOX15B, ANAPC13, ANK2, ANK3, ANKRD1, ANKRD36B, ANXA6, AP2A2, AP2B1, AP3S2, AP4S1, APC, ARGLU1, ARHGAP32, ARHGAP44, ARHGEF17, ARHGEF2, ARL6IP5, ARL8B, ARMC8, ARRDC3, ARSA, ARTN, ASF1B, ASPNAT, ATP5MJ, ATP5PO, ATP6V0A1, ATP6V0D1, ATP7B, AXIN2, AXL, AZGP1, BACH1, BAIAP2, BASP1, BAZ2B, BCHE, BDNF, BEX2, BEX3, BHLHE40, BIRC5, BLOC1S1, BMPR2, BORCS6, BRD8, BTC, BUB1B, BZW2, C1QC, C1QL1, C1QTNF12, C1orf116, C1orf162, C6orf120, CA12, CA14, CABLES2, CAD, CADPS, CALB2, CALCRL, CALM3, CAMK4, CASP10, CASP3, CASP4, CAV1, CBL, CC2D2A, CCDC138, CCDC15, CCDC69, CCN4, CCNB1, CCNB1IP1, CCNE1, CCNY, CD163L1, CD1C, CD3G, CD52, CD58, CD6, CDC16, CDC6, CDCP2, CDH11, CDH5, CDHR1, CDK1, CDK8, CDKN1C, CDKN2D, CEACAM6, CELSR2, CEMIP2, CENPI, CENPM, CEP290, CFAP418, CGB8, CGGBP1, CHAC1, CHEK2, CHST15, CIDEA, CLASP2, CLCN7, CLDN2, CLDN7, CLIC1, CLN5, CLTA, CNN3, CNOT6, CNTRL, COL3A1, COL5A2, COMMD10, COX6A1, CP, CPA3, CRLF1, CRLS1, CSNK2A1, CST7, CTBP2, CTDSPL2, CTNNA1, CTNNBIP1, CTSA, CTSD, CTSL, CTSZ, CUL2, CUL3, CUL5, CUX1, CXCL10, CYB561D2, CYCS, CYP1A1, CYP24A1, CYP39A1, CYRIA, CYTL1, DAB2IP, DAD1, DBI, DCLK2, DCP1A, DCSTAMP, DDIT4, DDOST, DDR1, DDT, DDX47, DDX6, DECR1, DES, DGLUCY, DHRS1, DHRS2, DHRS7, DHTKD1, DHX33, DKC1, DNAH8, DNAJA1, DNAJB2, DNAJB9, DNHD1, DPYSL2, DST, DTNA, DUSP1, DUSP22, DUSP3, DYNC1I1, DYNLT3, DYRK1A, DYRK4, E2F1, EAF2, EBF1, EDEM2, EFNB1, EHD1, EIF2AK2, EIF2B4, EIF3D, EIF3E, EIF3I, EIF5, ELOVL6, ENO2, ENPP2, EPHB2, EPOR, EPS8, ERBB3, ERBB4, ERC1, ERI2, ERP27, ERRFI1, ERV3-1, ETFB, ETV5, EYA2, EZH2, FAAP24, FAM162A, FAM171A1, FAM50B, FASN, FBLN1, FBP1, FBXO38, FBXO5, FBXW2, FCGR3A, FERMT1, FFAR3, FGF12, FGF4, FGFR1, FGFR1OP2, FHL2, FICD, FKBP6, FLI1, FLOT1, FLT4, FNDC3A, FNDC3B, FOXA2, FOXP2, FREM2, FSCN1, FST, FTL, FTSJ1, FUS, GABRA6, GAD1, GADD45A, GADD45B, GALNT3, GART, GAS2, GATA6, GATC, GATM, GFPT1, GFPT2, GGTLC1, GINS3, GIPR, GLDC, GLP1R, GNA13, GNB5, GOLGA4, GOSR1, GPAM, GPD1L, GPI, GPR18, GPR37, GPR65, GPRC5C, GPSM3, GPX1, GRHPR, GRIN2A, GRM1, GSPT1, GSX1, GYPB, H1-2, H2AZ1, H4C14, H4C8, HACD2, HBS1L, HCLS1, HEMK1, HERC5, HES1, HHIP, HINT1, HIVEP2, HLA-A, HLA-DMA, HLA-DPA1, HMGB2, HNRNPDL, HNRNPK, HNRNPLL, HNRNPM, HNRNPU, HOXB13, HS3ST1, HSD17B10, HSD17B11, HSP90AA1, HSPA13, HSPA6, HSPE1, HTR3A, HTR7, HTRA1, ICAM1, ID3, IDH3B, IER3, IFI27, IFI44L, IFNG, IFNGR1, IFT43, IGF1R, IGF2BP3, IGFBP6, IL17RB, IL1R1, IL20, IL32, IL4R, IL6, IL6ST, ILF2, IMPA2, INF2, INHA, INPP5B, IPO5, IPPK, IRAG2, IRAK4, IRF4, IRS4, ISYNA1, ITGAE, ITGAV, ITGB1BP2, ITPR1, JADE1, JAG1, JDP2, JRKL, JUND, KANK1, KAT2B, KATNIP, KCNA1, KCNH3, KCNK9, KCNMB4, KCNN4, KDSR, KIF18B, KIF2A, KIF2C, KIF5C, KLF9, KLHL7, KLKB1, KNG1, KRCC1, KRT15, KRT83, KYNU, LAMB1, LAMP3, LAT, LCP2, LHFPL6, LIG1, LIN37, LMNB1, LMO3, LOX, LPAR1, LPAR2, LPL, LRRC17, LRRC32, LSS, LTBR, LY9, LYSET, MAFB, MAGEA6, MAGEB2, MANF, MANSC1, MAP3K1, MAP3K6, MAP6, MAPK13, MAPK7, MAPKAP1, MAPKAPK2, MAPRE2, MAPRE3, MARCKS, MCCC1, MCM3, MDFI, MDH1B, MDH2, ME1, MED13, MEPCE, MET, METTL9, MFSD6, MIA, MID1, MLLT10, MLLT3, MN1, MRPL11, MRPL16, MRPL18, MRPL28, MRPL34, MRPL41, MRPS21, MRPS28, MRTFB, MSN, MT-ND1, MT1G, MT1X, MTERF3, MTFR1L, MTMR6, MXI1, MYB, MYBBP1A, MYBL1, MYORG, N4BP1, NAP1L3, NCAPD3, NCAPH, NCOA5, NDC80, NDUFA10, NDUFA12, NDUFB10, NEUROG1, NFE2L1, NFE2L3, NFKB2, NIN, NIPSNAP2, NME1, NMI, NMUR1, NOL3, NOLC1, NOX3, NPIPB3, NPL, NR2E1, NR4A2, NR4A3, NRAS, NSF, NSMAF, NSMCE4A, NT5E, NUCLEOLIN, NUTF2, OCLN, OGA, OGDH, OMD, OPHN1, OPRD1, OR10A7, OR13C2, OR2M4, ORC2, OTUD4, OXR1, P2RY11, PAQR5, PARP1, PARVB, PBX1, PCCB, PCGF5, PCK2, PCP4L1, PCSK5, PDCD2, PDE12, PEA15, PEDS1-UBE2V1, PES1, PFDN2, PGD, PGS1, PHF11, PHF13, PHGDH, PIGB, PIK3CA, PIK3CB, PIK3R2, PIN1, PINX1, PIP4K2B, PIP5K1B, PIP5K1C, PITPNM1, PKLR, PLAU, PLEKHO1, PLK1, PLK3, PLPBP, PLS3, PLVAP, PLXNC1, PMCH, PMF1, PMP22, PNLIPRP2, PNMA8B, PNP, PNRC1, PODXL, POLE, POLI, POLR2J2, POU5F1, PPAT, PPFIA1, PPIA, PPL, PPM1F, PPP2R1B, PPP2R5C, PRDM5, PRDX3, PRELID1, PRKACB, PRKCQ, PRKCZ, PRMT7, PROKR2, PROS1, PRR11, PRR15L, PRRX1, PRUNE1, PRY, PSCA, PSMA3, PSMA5, PSMA8, PSMB1, PSMB5, PSMB8, PSMC1, PSMC3, PSMC6, PSMD11, PSMD14, PSMD8, PSMD9, PSME3, PTAFR, PTBP2, PTGFR, PTGFRN, PTGR3, PTGS2, PTP4A3, PTPRB, PTPRC, PTPRR, PTTG1, PUF60, PXDC1, PXDN, QKI, RAB11FIP1, RAB40C, RAB6B, RAD54L, RAE1, RANBP6, RAP1GDS1, RAP2B, RASA1, RASGRF2, RASGRP1, RASSF8, RB1, RBL2, RBM25, RBM3, RBM8A, RDH13, RDX, REEP6, RELN, REM2, RETREG1, RFC4, RFC5, RGL1, RHBDF2, RHBG, RIF1, RIPK1, RIPK2, RLN1, RMI2, RNF111, RNF114, RNF216, ROCK1, ROCK2, RORA, RPL17, RPL39L, RPP21, RPS11, RPS13, RPS19, RPS2, RPS29, RPS4X, RPS6KA3, RPS9, RRAGD, RRBP1, RRM2, RSAD1, RSPH4A, RSPO3, RTL8C, RTN2, RXFP1, RYK, S100A14, S100A8, SAFB, SAMM50, SCAF4, SCG5, SCGB3A1, SCHIP1, SDC1, SDC4, SEC11C, SEC22A, SEC23IP, SEC61B, SEL1L, SEL1L3, SELENOS, SEMA7A, SEPTIN11, SERP1, SERPINB1, SERPINE1, SERPING1, SGCD, SGPP2, SH3BGRL, SHOX, SHROOM3, SKAP1, SKAP2, SKP2, SLA, SLBP, SLC12A4, SLC12A7, SLC16A4, SLC19A2, SLC1A1, SLC20A1, SLC26A2, SLC26A7, SLC31A1, SLC35A1, SLC39A8, SLC40A1, SLC5A11, SLC5A9, SLC6A12, SLC7A10, SLFN12, SLX4IP, SLX9, SMARCA5, SMARCC1, SMARCE1, SMC1A, SMCP, SMIM3, SMPD1, SMURF2, SNAI2, SNAPC3, SNAPC4, SNRNP27, SNRPA, SNRPD2, SNRPF, SNRPG, SNX22, SOCS3, SOX11, SOX17, SP5, SPATS2L, SPDEF, SPEF2, SPIDR, SPINK1, SPIRE2, SPNS3, SPTAN1, SPTSSA, SRGN, SRP19, SRSF1, SRSF7, SS18L1, ST3GAL5, ST7, STAT3, STC2, STEAP3, STIM2, STIP1, STMN1, STN1, STOM, STOX1, STX7, SULF2, SULT1A3, SULT1B1, SV2C, SYK, TAC1, TAF11, TAF1D, TBC1D31, TBC1D7, TBCE, TBL1X, TBL1XR1, TCF19, TCF7L2, TCP1, TENT5A, TFDP1, TFR2, TGFBR1, TGIF1, THBS1, TICAM1, TIMM10, TIMM17A, TIMM8A, TIPARP, TJP2, TK1, TK2, TLE5, TLN1, TLR5, TMBIM6, TMED6, TMEM129, TMEM144, TMEM245, TMPRSS2, TMSB10, TMT1A, TNRC6C, TOB1, TOM1L1, TOMM34, TOMM40, TOPBP1, TP53I3, TP53RK, TP63, TPD52, TPM2, TREM1, TRERF1, TRIP4, TRPC1, TRPM4, TSFM, TSPAN13, TSPAN4, TUBB4B, UBE2D1, UBE2S, UBTD2, UHRF1, UNC5C, USF3, USP1, USP3, USP37, USP47, VAMP3, VAMP8, VASH2, VDR, VEGFC, VIPR1, VPS25, VPS54, WARS1, WDR1, WDR7, WDR74, WEE1, WFDC2, XYLT2, YPEL5, YWHAB, ZAP70, ZBTB14, ZBTB20, ZC3H7A, ZDHHC1, ZEB2, ZER1, ZFAND5, ZHX3, ZMYM2, ZNF395, ZNF41, ZNF484, ZNF521, ZNF536, ZNF549, ZNF621, ZNF707, ZNF740, ZNF746, ZNF827, ZNF839, ZNF93, ZWINT
